Gene lists read by software from the paper's tables and supplementary files (Rummagene). Names were converted to human gene symbols, whatever the organism studied; row order is not kept.

Genes (77): ATF2, BACH1, BCL6, BRCA1, CEBPB, CHD1, CHD2, E2F6, EBF1, EGR1, EGR4, EHF, ELF3, ELK1, ETS1, ETS2, FLI1, FOS, FOSL1, FOSL2, FOXM1, GATA3, HAND1, HCFC1, HEY2, IRF5, JUN, JUNB, KLF15, KLF4, MAX, MEIS2, MTA3, MXI1, NFATC1, NFATC2, NFE2, NFIA, NFIC, NFYB, NR2C2, NR5A2, NRF1, OLIG3, PBX3, PKNOX1, PML, POU2F2, RAD21, REL, RELA, RFX2, RFX5, RXRB, SIN3A, SMAD2, SMAD3, SNAI2, SP2, SP3, SP4, SPIB, STAT1, STAT3, STAT4, TCF12, TEAD4, TFCP2, TFDP1, TGIF2, THAP1, USF1, USF2, YY1, ZEB1, ZKSCAN1, ZNF384
Column: pbio.3002034.s006.xlsx-Fig_1-Fig_1B
Caption: Quantitative data used to generate plots and histograms can be found in the spreadsheet **S1 Data**  Quantitative data underlying each figure (Figs 1–4 and S1–S5).Each tab contains the panels relative to the indicated figure for which a quantitative analysis was required.(XLSX)  Click here for additional data file

Genes (30): ARSB, ATG101, ATG13, BHLHE40, BORCS5, CLN5, CTSD, FLCN, GABARAPL2, GLA, HEXA, HEXB, LITAF, NPC1, NPC2, PPP1R15A, RAB7A, RHEB, RRAGC, RRAGD, SGK1, SLC2A1, SLC36A1, SLC3A2, SQSTM1, TSC1, UVRAG, VAMP7, WIPI1, XBP1
Column: pbio.3002034.s006.xlsx-Fig_S2-Fig_S2B

Paper: PMC9994711
